Paper: PMC10349563
Gene lists read by software from the paper's tables and supplementary files (Rummagene). Names were converted to human gene symbols, whatever the organism studied; row order is not kept.

Column: peerj-11-15659.pdf-0-A2
Genes (5): DIO2, F2, RLN2, PLEKHM1, C2

Column: peerj-11-15659.pdf-0-A5
Genes (5): MAB21L3, C5, ARHGEF15, F5, GPANK1
